Paper: PMC12137655
Gene lists read by software from the paper's tables and supplementary files (Rummagene). Names were converted to human gene symbols, whatever the organism studied; row order is not kept.

Column: 41598_2025_Article_920.nxml-Table_1-Genes
Genes (9): BAX CCL2 CXCL10 CXCL2 ICAM1 MMP9 PTGS2 SELE VCAM1

Column: 41598_2025_920_MOESM2_ESM.xlsx-HQ-Target_gene_1
Genes (203): ACACA ACHE ACP3 ACTB ADH1B ADH1C ADRA1A ADRA1B ADRA1D ADRA2C ADRB1 ADRB2 AHR AHSA1 AKR1C3 AKT1 ALOX5 AR ATP5F1B BAX BCL2 BCL2L1 BIRC5 CA2 CASP3 CASP8 CASP9 CAV1 CCL2 CCNA2 CCNB1 CD40LG CDK2 CDKN1A CDKN2A CHEK1 CHEK2 CHRM1 CHRM2 CHRM3 CHRM4 CHRM5 CHRNA7 CHUK CLDN4 COL1A1 COL3A1 CRP CTSD CXCL10 CXCL11 CXCL2 CXCL8 CYP1A1 CYP1A2 CYP1B1 CYP3A4 DCAF5 DIO1 DPP4 DRD1 DUOX2 E2F1 E2F2 EGF EIF6 ELK1 ERBB2 ERBB3 ESR1 ESR2 F10 F3 F7 FOS GABRA1 GABRA2 GABRA3 GABRA5 GABRA6 GJA1 GRIA2 GSK3B GSTM1 GSTM2 GSTP1 HAS2 HIF1A HK2 HMOX1 HNF1A HNF4A HSD3B1 HSD3B2 HSF1 HSPA5 HSPB1 HTR3A ICAM1 IFNG IGF2 IGFBP3 IKBKB IL10 IL1A IL1B IL2 IL4 IL6 INSR IRF1 KCNH2 KCNMA1 KDR MAOB MAPK1 MAPK14 MAPK8 MET MGAM MMP1 MMP2 MMP9 MPO MT-ND6 MYC NCF1 NCOA1 NCOA2 NFE2L2 NFKBIA NKX3-1 NOS2 NOS3 NPEPPS NQO1 NR1I2 NR1I3 NR3C2 ODC1 OLR1 OPRM1 PARP1 PCNA PCOLCE PDE3A PGR PIK3CG PIM1 PKIA PLAT PLAU PON1 POR PPARA PPARD PPARG PPP3CA PRKACA PRKCA PRKCB PRSS1 PRSS3 PSMD3 PTEN PTGER3 PTGS1 PTGS2 PTPN22 PYGM RAF1 RASSF1 RB1 RELA RUNX1T1 RUNX2 RXRA RXRB RXRG SCN5A SELE SERPINE1 SIRT1 SLC2A4 SLC6A2 SLC6A3 SLC6A4 SLPI SOD1 SPP1 STAT1 SULT1E1 TGFB1 THBD TNF TOP1 TOP2A TP53 TRIM26 TRPV1 UCP2 VCAM1 XDH

Column: 41598_2025_920_MOESM2_ESM.xlsx-CX-Target_gene_1
Genes (79): ADH1A ADH1B ADH1C ADRA1B ADRA1D ADRB2 AR BDNF CAT CCK CCNA2 CDK2 CETP CHEK1 CHRM1 CHRM2 CHRM3 CHRNA2 CITED1 CRP DNPEP DPP4 EDN1 ENPEP ERBB2 ESR1 ESR2 F7 FABP1 GABRA1 GABRA2 GABRA6 GABRB3 GAP43 GSK3B HMGCR HTR3A INS KCNH2 KDR LPL LTA4H MAOB MAPK14 MPO NCOA1 NCOA2 NOS2 NR3C1 NR3C2 NTRK2 PAM PDE3A PDX1 PGR PIM1 PKIA PLAU PLG PON1 PPARA PPARD PPARG PRSS3 PTGS1 PTGS2 PYY RBP2 RXRA SCN5A SERPINE1 SLC2A2 SLC6A2 SOAT1 SOD1 TEP1 TRPV1 UCP2 UCP3

Column: 41598_2025_920_MOESM2_ESM.xlsx-FL-Target_gene_1
Genes (28): ADH1B ADH1C ADRA1B CA2 CHRM1 CHRM2 CHRM3 GABRA1 GABRA2 GABRA3 GABRA5 GABRA6 GRIA2 NCOA1 NCOA2 NR3C2 PDE3A PGR PIK3CG PRSS3 PTGS1 PTGS2 PYGM RXRA SCN5A SLC6A2 TK1 TOP2A

Column: 41598_2025_920_MOESM2_ESM.xlsx-SJ-Target_gene_1
Genes (65): ACHE ACTB ADH1B ADH1C ADRA1A ADRA1B ADRB1 ADRB2 BAX BCL2 BCL2L1 BIRC5 CASP3 CASP9 CHEK1 CHRM1 CHRM2 CHRM3 CHRM4 CHRNA2 CHRNA7 DDIT3 DPP4 DRD1 ESR1 FASLG FASN GABRA1 GABRA2 GABRA3 GABRA5 GABRA6 GRIA2 GSK3B HNF1A HNF4A HTR2A KCNH2 LTA4H MAOB MMP2 MMP9 MYC NCOA2 NOS3 OPRM1 PCNA PDE3A PGR PIK3CG PKIA PPARG PTGS1 PTGS2 RELA RXRA RXRG SCN5A SLC6A2 SLC6A3 SLC6A4 TP53 TRIM26 TRPV1 UCP2

Column: 41598_2025_920_MOESM2_ESM.xlsx-DZ-Target_gene_1
Genes (223): ABCG2 ACACA ACHE ACP3 ADH1A ADH1B ADH1C ADRA1A ADRA1B ADRA1D ADRA2A ADRA2B ADRA2C ADRB1 ADRB2 AHR AHSA1 AKR1B1 AKT1 ALOX5 AMY2A AR BAX BCL2 BCL2L1 BDNF BIRC5 CA2 CACNA1S CASP3 CASP7 CASP8 CASP9 CAT CAV1 CCK CCL2 CCNB1 CCND1 CD40LG CDC37 CDK1 CDKN1A CDKN2A CETP CHEK2 CHRM1 CHRM2 CHRM3 CHRM4 CHRM5 CHRNA2 CHRNA7 CHUK CITED1 CLDN4 COL1A1 COL3A1 CRP CTNNB1 CTRB1 CTSD CXCL10 CXCL11 CXCL2 CXCL8 CYP1A1 CYP1A2 CYP1B1 CYP2B6 CYP3A4 DCAF5 DIO1 DNPEP DPP4 DRD1 DRD2 DRD4 DRD5 DUOX2 E2F1 E2F2 EDN1 EGF EGFR EIF6 ELK1 ENPEP ERBB2 ERBB3 ESR1 F3 F7 FABP1 FASN FOS GABRA1 GABRA2 GABRA3 GABRA5 GAP43 GJA1 GSTM1 GSTM2 GSTP1 HAS2 HIF1A HK2 HMGCR HMOX1 HSF1 HSPA5 HSPB1 HTR2A HTR2C HTR3A ICAM1 IFNG IGF2 IGFBP3 IL10 IL1A IL1B IL2 IL6 INS INSR IRF1 KCNH2 KDR KLF7 LPL LTA4H MAOA MAOB MAP2 MAPK1 MMP1 MMP10 MMP2 MMP3 MMP9 MPO MYC NCF1 NCOA1 NCOA2 NFE2L2 NFKBIA NKX3-1 NOS2 NOS3 NPEPPS NQO1 NR1I2 NR1I3 NR3C2 NTRK2 ODC1 OPRD1 OPRM1 PAM PARP1 PCOLCE PDE10A PDE3A PDX1 PGR PIK3CG PLAT PLAU PLG PON1 POR PPARA PPARD PPARG PRKCA PRKCB PRSS1 PRSS3 PSMD3 PTEN PTGER3 PTGS1 PTGS2 PYY RAF1 RASA1 RASSF1 RB1 RBP2 RELA RUNX1T1 RUNX2 RXRA SCD SCN5A SELE SERPINE1 SLC2A2 SLC2A4 SLC6A2 SLC6A3 SLC6A4 SOAT1 SOD1 SPP1 STAT1 SULT1E1 TEP1 TGFB1 THBD TNF TOP1 TOP2A TOP2B TP53 UCP2 UCP3 VCAM1 VEGFA XDH

Column: 41598_2025_920_MOESM2_ESM.xlsx-GX-Target_gene_1
Genes (64): ACHE ADH1A ADH1B ADH1C ADRA1B ADRB2 BDNF CAT CCK CETP CHRM1 CHRM2 CHRM3 CHRNA2 CHRNA7 CITED1 CRP DNPEP DPP4 EDN1 ENPEP ERBB2 FABP1 GABRA1 GABRA2 GABRA3 GABRA6 GAP43 HMGCR HTR2A INS LPL MPO NCOA2 NR3C1 NR3C2 NTRK2 PAM PDX1 PGR PLAU PLG PON1 PPARA PPARD PPARG PRSS3 PTGS1 PTGS2 PYY RBP2 RXRA SCD SERPINE1 SLC2A2 SLC6A2 SLC6A3 SLC6A4 SOAT1 SOD1 TEP1 TRPV1 UCP2 UCP3

Column: 41598_2025_920_MOESM2_ESM.xlsx-NWWZ-Target_gene_1
Genes (22): ACHE ADRA1B ADRA2C ADRB1 ADRB2 AR CHRM1 CHRM3 CHRM5 ESR1 KCNH2 NCOA2 NR3C1 OPRD1 PDE5A PRSS1 PTGS1 PTGS2 RXRA SCN5A SLC6A3 TOP2A
